Source: Rummagene, which extracts columns of genes from supplementary tables. Genes are given as human symbols even where the study used another organism, and not in the table's order.

Genes (8): AMH BAX BCL2 FSHR IGF1 LHCGR SOD1 TNF
Column: 10815_2025_3432_MOESM1_ESM.docx-0-Target_Gene

Paper: PMC12167194
